Paper: PMC8105087 (part 4 of 4)
Gene lists read by software from the paper's tables and supplementary files (Rummagene). Names were converted to human gene symbols, whatever the organism studied; row order is not kept.

Column: table3.xls-TopHat-Fusion-gene2
Caption: Click here for additional data file
Genes (588): H3-5, FRS2, SAE1, NT5C3A, KRTCAP2, RNF19B, PSMD8, RPL13, KBTBD11, NME7, RAP1B, RPS15A, SIMC1, SNRNP40, RPS24, SCG2, ARB2A, TFDP1, ZCRB1, ST3GAL3, NSRP1, MATR3, TAF1L, CYRIA, TIAM2, RPS9, PNKD, LRRFIP1, H2AZ1, KPNA4, GAPDH, PIWIL3, SNF8, NMNAT3, PSIP1, SCAP, NAP1L1, SLCO1B1, PDE6A, BTN3A3, PSMD2, USP34, TSPAN18, SNX5, COL4A2, SYNCRIP, PYURF, TMEM150C, RNF207, LYST, SHISA9, XPOT, VAT1L, SUGT1, ZBTB44, TVP23C, ZC3H11B, MAPRE1, UBB, TLCD3B, SLC35E3, RPL10A, HAX1, HSF2, MAPK12, ADAMTSL3, INS-IGF2, R3HDM2, TMEM98, TMEM132C, GIGYF2, RBFOX2, UPF3A, RPL19, HNRNPDL, PHF10, RPL14, TAGLN2, ZFC3H1, SNRPB2, NCOA4, GLUD2, DLGAP2, TTC9, YWHAQ, PACRG, YWHAE, PGK1, NEBL, GALNT14, PSMD14, LUZP2, SPSB4, ODC1, SYNGR2, ZNF286A, NACA2, SON, NOP58, MAGI2, COL3A1, RAB7A, SLC25A11, UQCRB, PPM1B, WDR47, VCP, RPL41, RBM8A, GXYLT2, GABBR2, NAP1L4, MFN1, TUBB3, SBF1, ZC3H11A, SCP2, USP7, RWDD1, RMP64, SIPA1L1, USP35, ZFHX3, LAMA2, NAB1, STAU2, YIPF2, GMFB, RGN, NASP, RAB3GAP2, LTO1, RBMS3, PCBP2, STAU1, SUDS3, NLGN2, HSP90B1, OS9, PPIP5K2, H2BC5, FTH1, KCNS3, TCP1, LRRC28, ZC2HC1A, PRPF3, YARS1, RANBP1, OXR1, TPM3, SH2D3C, MLLT10, ORC2, RPS20, MAGI3, RFXANK, PDE4DIP, ZFP64, HSP90AB1, MAP2K2, NME2, TRAF3IP2, GNAQ, TMEM167A, PABPC4, ITGB1, TET1, FUBP1, NEGR1, MLXIP, TPM4, MERTK, UGCG, MYO1H, FAM204A, ATP5MK, SF3B1, RPS25, IGLON5, MNT, SEL1L, NAV3, RORB, RPS3, MTMR10, HSP90AA1, TAFA1, ATP1A1, SATB1, KPNA2, DHRS4L2, TMEM222, MRPS18C, PDE10A, TUFM, OST4, TEX101, TMED4, PABPC3, NREP, PDXDC1, ACTA2, MYCN, OLA1, SLIT3, RPS6KA2, SPARC, SLC48A1, SSBP3, STX8, RPS16, UBXN2A, RBBP4, TVP23C-CDRT4, ANP32A, NEURL1B, MRPL3, MCM3, ZNF141, KAT7, RPL26, SRGAP3, PHYKPL, SUPT16H, TFG, RDX, JAG2, PFAS, CREBZF, SETSIP, SCRG1, FNTA, GRB14, RAB3IP, NUFIP1, PA2G4, SSB, GSE1, RPS13, CHRNA7, RPL23, PALLD, RAB5A, RAB6C, VAPA, STRADA, SENP1, TFDP2, PILRB, GPRASP2, RAD21, NDUFS5, ZNF574, MCF2L, SNRPA1, THOP1, PEPD, PDCD5, TPR, UBXN11, RPLP0, NUP62CL, PIEZO2, REPS2, RPS14, SF3A3, PAK2, CHL1, PDLIM5, TENM2, PIN4, TOP1, SEMA6A, SLX4IP, WDR5, RPL11, TSHZ2, NOL11, SCN8A, XPR1, SKP1, SNRPD1, PDE11A, TMOD1, MSC, SRRM1, XDH, CHID1, IGHMBP2, PSMD4, SNX22, A2M, POU2F2, NBPF9, PPARG, PDIA3, ARID3B, PSMC6, RGPD1, WDR45, WWOX, RP9, PPP2R5C, TPGS2, H2AZ2, KPNB1, PTTG1, PCDHGA2, RPL31, NEFL, PPFIA1, YEATS4, SERBP1, RNPS1, FAM91A1, MNAT1, CFAP251, TRAPPC6A, TUBA1B, PCDHA12, NEFM, OTUD7A, SP140L, RAB5B, OFD1, HAUS1, ZNF28, PPP3R1, IGLL5, SAXO6, NOB1, UBAC2, MCPH1, MLLT6, RPTOR, CSRP2, SPATA13, PITPNC1, PHC1, KLHL8, SHROOM2, XIRP2, RPS11, VOPP1, ZP3, RPS10-NUDT3, EWSR1, RIMS2, TMEM131, RALY, LINC02210-CRHR1, EZH1, PAFAH1B2, PRH1, GOLGA1, TENM3, STX18, RHOU, SUB1, SMU1, NSA2, PTPRR, MAT2A, KCTD1, RBM4B, RNF4, KIAA1328, CHD1L, SLC25A10, ZNF410, ZNF547, KMT5A, WDR43, TAF6, MDM2, STK39, ROBO2, TRABD, SV2C, SLC9A7, COL1A2, IDH1, MYRFL, PPIA, RCC2, C1QC, RPS29, UAP1, ZNF589, CDH13, ZNF367, KHDC1, TTN, FBXO6, SF3B4, ZKSCAN7, PARL, SERINC1, GPS1, RPL13A, SSBP4, TUB, RB1, PGD, NSD3, PAICS, TVP23B, OOEP, NEDD8-MDP1, SMARCC1, MZT2B, XPO6, FAU, STAT1, GRIP1, SS18, PTPRB, SMPD4, PPP1CB, WDR45B, SWI5, PET100, SCML4, RPL36, FAM78B, SAR1A, KGD4, NAPEPLD, SH3TC2, PRR16, MYO18A, HSPA8, LDHA, PTGES3L-AARSD1, KDM5B, TRIM61, UTP14A, TSTD2, RGS5, NAA38, ZFYVE26, SRSF9, NRIP1, RPL22, OPHN1, MYO18B, PAFAH1B1, HTR2C, RLIM, SRP72, TOGARAM1, CPSF6, BHLHE40, NYNRIN, TLK2, RPS4X, GCGR, FOXP1, SMARCE1, ZNF652, POLR3H, RPS12, YBX1, STRAP, PLPPR5, RIPK1, SCARB2, IST1, GRAMD1C, ZNF536, PDE12, RHEB, SLC12A3, STXBP4, EEF1G, COMT, EIF2S3B, RPL34, FLYWCH2, RPL28, TEX36, NCAM1, RANBP17, SLC39A11, PRDX2, REXO4, TMEM178A, PANK3, REEP3, GABARAP, ZNF354C, TMEM164, POC1B, RPL8, C12orf56, NOX1, KIF4B, SRSF1, KNTC1, RBMS1, ZNF490, RPS15, PAIP1, HADHA, NSD2, SRSF3, UBL5, IFITM2, ENO1, POLRMT, UTY, SCOC, PDS5A, TATDN1, ISG20L2, DLST, YPEL5, RIN2, TXN, DPF2, SAMM50, SNW1, NBAS, TBCD, HPF1, SET, NHP2, NIFK, KMT2C, SEC63, PDE8B, TFE3, PCDHA2, LOC102724594, RBM39, PKD2, TBC1D14, GNAS, RALA, PCBP4, RPL37, UBA2, RPS5, PRRT2, PTP4A2, TAOK1, SUMF1, RAB38, RAB6D, ZNF814, PRR5L, PPHLN1, SLC25A5, RAB35, UQCRHL, RPL5, RPS6, BTN3A2, ZFAND6, CHN1, MISP, PATL1, ZNF552, RRM2, FAM168A, ZYG11B, PAMR1, PDAP1, PNISR, THRA, IFITM3, LSAMP, SDHC, NUDC, PEF1, ERH, SMS, IGLL1, MDN1, PRSS23, OPCML, LYRM4, EIF2AK1, SEMA3D, HNRNPCL1, TBCA, SNRNP70
